Gene lists read by software from the paper's tables and supplementary files (Rummagene). Names were converted to human gene symbols, whatever the organism studied; row order is not kept.

Genes (2366): PRRX1, HSPB1, SLC15A3, MRPL23, LDB2, SLITRK6, PRDX5, PABPC4, SPRR2F, TGFBI, GPIHBP1, GLIPR1, LIPA, CAPZA2, CARD16, LAPTM4B, PLEKHA4, ARMCX6, FTH1, CREB5, PTX3, LOXL3, SELENOF, SNRPE, PSMB7, MFGE8, RPL22, NINJ1, CFDP1, PFDN1, OLFM2, GNG2, CAPZB, RPS2, CTSS, STX5, ARID5A, PECAM1, MAP3K20, PEDS1, RAP2B, TTC3, SPTAN1, CRIP1, EIF4E, DAAM2, AP2A2, PHLDB1, EPCAM, PSMD8, DDIT4, FLNA, RSU1, VEZF1, MADCAM1, TWIST2, TAOK3, TPM1, DSP, PPIB, SELENOH, SNF8, PGRMC1, DST, SUCLG1, ATP5F1D, NDUFS5, CXXC5, RHOJ, BHLHE40, RTL8C, PSMD2, EIF3I, CAT, RNF7, MYC, GSN, VCAN, MRPL54, PHGDH, SGCD, CD37, FAM3D, PRMT2, THSD7A, SH3BGRL3, IDH2, GCSH, RNF213, NDUFB9, RAB5IF, HOOK2, PEPD, CDH19, CNP, CMAS, BLVRB, TIMP1, SEMA5B, RBM7, TMSB4X, RCN1, FSCN1, L1CAM, NDUFS2, SSRP1, PYURF, EXTL2, MAML2, RBM8A, ARID4A, DAB2, ERRFI1, RHOA, C1orf54, SOX5, RHOG, AGRN, CD248, GJC1, CD40, KLF10, ERH, HSBP1, SDHA, ADAM12, PFDN2, PNISR, ATP5PB, SEC14L1, NOP53, SDC2, CNN3, TMOD3, HSP90B1, KRT13, PEBP1, HADHB, PLD3, MCL1, ITGB5, TMED5, RPS15A, COL2A1, CDC26, MRPL47, SERPING1, PRNP, LSM3, MPZ, CYTL1, TSPAN14, ACTR10, KLHDC8B, UBE2S, HSP90AA1, SH3KBP1, CPE, VSTM4, ZNF750, RGCC, CAPZA1, IFT20, YTHDF2, COX14, EMCN, NELL2, DTWD1, ATRAID, GARRE1, MAGEH1, PNP, THBD, TPM2, RPS3A, CLDN6, SND1, MYO1B, MOB1A, UCP2, MAP3K11, POMP, SKP1, VMP1, SOCS2, ENG, TBCB, HMGB2, APOE, CHCHD7, PPL, MSN, RRAS, GOLM1, GSTA4, NCALD, PRDX4, DCAF7, HPCAL1, TSN, NIBAN2, ABI2, DLL4, MMP2, NFKBID, INPP1, CTNNAL1, RPL14, MT2A, ARL6IP6, CTSD, GUCY1A2, TNFRSF1B, KRT17, ANP32A, COPB2, SRI, FXYD5, ARL2BP, ACE, EPS8, CALU, RNASE1, IGFBP7, EIF3A, FKBP7, XRCC6, TERF1, PDGFRB, ENPEP, IFI27L2, DBNL, DOK5, FDPS, ARHGDIB, C19orf33, CUTA, A1BG, UBXN1, SP100, AP2M1, CRABP1, SUPT4H1, LMO2, RAB31, ANXA2, SELENOS, FAM229B, FKBP11, RPS8, AZI2, OSR2, NDRG1, CSF1R, DPM3, PDIA3, FAM177A1, VASP, SFT2D1, ZFP36L1, NFKBIA, FKBP9, P3H1, FAHD2B, SLC75A1, CALM1, XRCC5, NDUFA2, H2AZ1, UQCRC2, COTL1, RNF130, RPSA, TMEM59, BOC, CDK6, CTNND1, BID, MRPS21, MAP4, RAB34, SLC27A3, PCP4, H3-3A, GOLGA2, ITGA7, QPRT, ME3, HNRNPA1L3, SBDS, RPAIN, COX17, FCGRT, SPTBN1, NASP, ARL5B, SLC39A7, DDX1, PCDH18, TNFRSF1A, ADAM15, TMEM98, ATP6V0B, INO80C, MZT2A, SMC3, RPS6, TNMD, LIFR, CNDP2, WLS, SMS, LAMB1, NOP10, REX1BD, MMP17, GOPC, DPYSL2, GADD45B, ZFHX3, CCL4L2, SLC25A3, NKAIN4, ITGB2, CYYR1, IL1RAP, GSTM3, SFN, COPS8, DCTN2, UBL3, RHOC, PLEKHG1, FAM114A1, HOMER3, SLIRP, C1QB, SERTAD1, GABARAP, CHMP1B, SLC12A2, CXCL14, CDK2AP2, COL5A2, SRRM1, CDK4, LAMTOR2, SURF4, CRMP1, CADM1, SORBS3, REXO2, ARL4A, DNAJB11, CAMLG, LBR, PTPRB, BSG, UBXN2A, PDGFC, ABCA8, LSAMP, SNCG, SERINC5, CETP, BASP1, SPRY1, GPX4, MAP1B, GFRA2, ZNF521, RNF114, GPSM3, SPAG16, IFNGR1, IRX2, NFATC3, SPTLC2, COL5A1, MYL9, SNRPG, TUBA1B, ECRG4, TUFM, C1orf198, CFLAR, C1QC, PNRC1, MYO10, MRPL12, EIF4A1, RBPMS, CDC42, FADS3, SUMO1, C11orf58, TALDO1, TMED3, ACTR3, ATF4, MPRIP, CPQ, PTPRZ1, PIGC, TTYH1, MS4A4A, HBEGF, C5orf15, TCAF1, PTPRF, CLDND1, CCND3, FBL, XAGE2, MID1, PRDX6, MAFB, ROCK2, BGN, DNPH1, GALK1, HSPD1, MFSD1, SRP14, RIMS2, PTPRC, HNRNPK, MXRA8, IMMT, HSPB2, SAMSN1, DNAJC1, NR4A1, PLXDC2, SSR2, SOX4, S100B, CD83, RRBP1, TMEM256, NFE2L2, TRAPPC1, C1QA, FAM53C, PARP1, USP22, AHNAK, CCT3, CTNNB1, POSTN, LSP1, ATP6V0D1, HNRNPA3, LEPROT, SDF2L1, ETS1, PLPP3, SERTAD3, CCT7, TUSC3, MYDGF, NRN1, CIAO2A, ATP1B3, TAGLN, GMFG, ETHE1, RAB14, GADD45GIP1, PLEKHJ1, ABLIM1, COL4A1, ARHGEF7, APOD, PDLIM4, PID1, CCDC167, SELENOK, COL6A2, FAM162B, IFI16, BTG2, HMGB3, NNAT, TCP1, LY6E, HIF1A, EIF3K, GNS, NAMPT, CDC42EP3, SMIM30, ATP6V1B2, HHEX, ENPP2, TCEAL4, MARCKS, SDF2, COL18A1, TPM3, NAA20, NTHL1, FRMD4B, CAVIN2, MCRIP1, CD24, GLRX, CD34, PML, FLT1, PDLIM7, CDH2, ELOVL1, CTSL, VASH1, CAV1, SELE, PFDN4, SMARCA1, PALD1, CREB3L1, JAM2, MFAP2, FOXD3, STOML2, RPL41, SLC25A6, MPHOSPH8, COX5A, ARL2, ANTXR1, SYMPK, MIF, COX6C, NDRG2, TMEM160, LAMB2, DSC2, HES1, MORF4L2, TMEM119, IFTAP, SERF2, TNFRSF19, VPS29, FRYL, HACD3, SOX7, DYSF, COL15A1, UBE2D1, METRNL, RBP1, RGS5, CLIC1, PALMD, RBPJ, TYROBP, AGR2, PLAC9, PTMA, CLTA, SLC2A3, TMED9, EWSR1, SAT2, CDC73, WDR83OS, ELK3, NRXN1, TFPI, RUVBL2, PUF60, SCEL, RPS24, THOC7, ATP6AP1, HINT2, CCL14, ANGPT2, UBE2F, MEST, UBA52, RPS6KA2, SNRPB2, PAPSS1, ITM2A, DOK2, BCAP31, NSG1, ADGRA2, MTUS1, UPK2, M6PR, RGL2, PPP2R1A, FAM133B, RPL15, PABPC1, PLVAP, RPS20, PGK1, ERICH1, PCSK2, LY6H, PPIG, MACF1, TP53I11, ABHD17A, OAZ1, FZD4, RALB, ARPC1B, TMEM41A, GDI2, PPP2CA, C1orf122, SELENOM, COX6B1, TMEM106C, UQCR11, BMPR2, TNNT2, MAL, DNAJB1, PPIA, RPS27A, APLNR, EVPL, DYNLRB1, BBX, FIS1, PTK7, PCBP1, HCFC1R1, ADAMTS1, MRPL17, ARPC1A, TP53I3, SQSTM1, KDELR1, TMCO1, COL1A2, NHERF1, LYRM4, NBDY, DTNBP1, RHOBTB3, PERP, TSPAN6, IL6ST, FKBP8, MRFAP1, NONO, PARVB, NFKBIZ, CFL2, TNIK, CXCR4, NDUFA1, CAST, RPL7A, CD52, MAB21L4, DNAJC15, LOXL2, EIF3E, CYSTM1, LGALS3, NDUFB3, CLDN5, PIN1, NHP2, MICOS10, KRT19, PLEKHA1, SOD2, PAK2, MTX2, CXADR, LCORL, STMN1, RPS21, CALM2, CNTNAP3B, HERC1, CRYL1, TMEM204, ARPC4, SRP9, TWF2, TRIR, HDAC2, LRRC41, TIMP2, UBA2, HNRNPR, LRRC17, HSD17B11, YWHAH, EFCAB14, SLBP, FAM171A1, HLX, SEC11C, DDX21, COL20A1, NR4A3, DBI, ATP5MF, EIF4A3, JUN, RPL3, FXYD1, KRT18, DELE1, CORO1B, MED10, RPL13, DUT, GOLGA7, NR4A2, SF3B2, CTSZ, CTSC, COX7A2L, MZT2B, YPEL5, CMIP, ARID3A, GTF3A, RAB5C, SEMA3C, GAR1, ARHGAP15, EMP2, DAZAP1, RAB9A, IMPDH2, CCL2, SHC1, TMEM123, ATP6AP2, ARL1, COL1A1, PLP1, CTNNBIP1, PLAUR, IFITM3, GPX8, CAV2, LYVE1, ATP5IF1, MAP3K8, NUCKS1, ILK, ACTA2, EGLN3, SEC63, MPZL2, PRELP, ADCY4, NECTIN2, CLDN7, FAM241A, COL19A1, RXRG, HACL2, PRKAA1, PGAM1, PNN, SRPX, GTF2H5, CCPG1, PLIN2, GGCT, IL1B, LRRC59, WTAP, IGFBP5, RPS29, UBL5, HSPG2, IDH3B, SNRPB, ERBB3, LSM4, GSTO1, CEP15, PPIC, COX7B, JUNB, ADD3, MYL12A, PELI1, SFRP2, RANBP1, FOS, CD9, MRPL57, MTPN, WWTR1, TAPBP, RPL10, NGFR, TSC22D4, MEOX2, CIB1, WIF1, SPARC, DYNLT3, ARLN, CCDC102B, F13A1, GUCY1A1, REEP5, NR2F2, TRA2B, RTRAF, TEAD2, OLFML1, EXOC5, LIMD2, RPLP1, SRSF5, EBNA1BP2, KRT4, CCT6A, RPL7L1, NDUFB10, PTP4A1, CYRIB, PMP2, CSRP2, SAE1, P4HB, CDH5, CD93, ENAH, CD14, PSAP, LMCD1, SLC35F1, CKS1B, FUS, CMTM7, ERG28, EMILIN1, ITGA6, FGD4, NDUFV2, CRTAP, USP53, MAPT, TMED2, TRIL, ARF6, LTBP4, COPS4, ACTB, EIF4A2, SEC31A, NOP56, ATP5MG, DHPS, GRN, SLC38A1, DIPK2B, LAPTM4A, CHID1, RBFOX2, CCND2, APLP2, HCST, ETS2, COX6A1, FYN, NID1, SASH1, ELF3, TCF4, BRK1, MRPL32, SQLE, MRPL3, EVA1B, CDC42SE1, SAR1A, ERGIC3, METTL9, ESYT1, PLTP, INPP5D, SELENOW, CFL1, GPC4, SERPINF1, AKAP9, RND3, ZFYVE16, NUCLEOLIN, WDR1, KLF6, TSC22D3, PSME2, RPL23A, PLEK, DYNLL1, FLRT2, RBM3, SET, NPR1, CYC1, CNPY3, PRKAR1B, MAL2, ARRDC1, NDUFAB1, NFIB, TRIM16, CSRP1, RPL29, TINAGL1, ART3, CD44, MIA, ILF2, MBNL1, SWI5, PLOD1, CDH6, RBMS2, SOX17, GLI3, ITM2B, RAB11FIP1, EMP1, ACOT9, PCGF2, RAB13, IAH1, CNN2, EFNA5, CCNL1, CFAP36, JUND, IGFL2, TMEM141, GPRC5B, CD68, TIE1, ALKBH7, MFNG, AKAP13, NID2, MARVELD3, CPXM1, UCHL1, CTTN, PDLIM1, BBLN, QKI, PON2, ICAM2, OLFML2B, ISLR, TM2D3, OSTF1, HSPE1, ITGA1, COXFA4L2, PTPRM, MYCT1, POLD2, PPP1R18, RSL24D1, NUDT14, CDC42EP1, TUBA1A, PODXL, UBE2N, ARHGEF12, PTTG1IP, EFHC1, CKAP4, CALR, RSRC2, YWHAB, LRRC32, TMSB10, PIM3, HNRNPDL, MAGEF1, RAB2A, PMAIP1, MAT2A, TRPC6, ITGB1, DAD1, HMGA2, SVIL, RGS10, CAVIN3, EVL, IP6K2, MAGED2, SMTN, MANBAL, RAB11A, PFN1, GRB2, PSMB1, DGUOK, HIPK2, CNRIP1, UACA, CCNI, NCOA4, MPC1, GUCY1B1, ANXA1, KPNA2, NCKAP1L, ESRP1, SMC4, TMEM258, PSMB2, H1-0, PRKG1, TM4SF1, RPL5, EEF1A1, RASL12, LIMS1, OSBPL1A, PTTG1, SELENOT, PLS3, S100A13, SEMA6D, STOM, FASTK, TUBB6, KTN1, COL16A1, POLR2G, CLNS1A, PSMB5, HNRNPM, DRAM2, TSPAN15, ADAMTS9, ADM, BIN1, SNX2, GORASP2, PSMA4, VAMP2, IRF8, SEC62, CD99, CAPG, MDK, PCMT1, PDHB, COMMD7, GMFB, CMTM3, C1QTNF2, PSMB8, LAMA4, TMEM14A, CAVIN1, UXT, CORO1C, EIF4G2, ID3, SPINT1, SELENON, FABP7, MT1E, ZNF326, GNAS, PDZD11, CDKN1A, SPART, C6orf62, ZC3H13, KCTD12, BCAN, SNX6, HNMT, RIPOR1, NAA10, GIPC1, KDELR2, EIF5A, RPL7, AP1S2, UBE2I, BDH2, PROCR, KCNJ8, DDX3X, BCAR1, DTD1, IER3, CKB, NUCB2, MYL12B, EPHB4, RAI14, GRAMD1A, DDT, VMA21, SEC61B, LYPD3, RAP1B, CDH1, LAMTOR5, SMARCB1, COL4A2, CNPY2, TDRP, NDFIP2, RPL6, RAC1, TCEAL8, HNRNPA1, PSMC4, ARPC5, PDIA6, BLVRA, TACC1, USP36, SERBP1, COX8A, GIMAP4, CDKN1C, EFHD2, UTRN, NOSTRIN, PDLIM2, MSRB3, LMO4, RHEB, PCDH7, AKAP12, MANF, HSPA1B, ASAH1, PHPT1, SETD3, SLC16A3, PIK3R1, GULP1, TPI1, PDGFRA, CETN2, AGR3, CZIB, ABCA1, NECTIN4, JAM3, TUBB2A, SMC2, HIF3A, EIF6, IFITM2, MGLL, COMMD6, HSP90AB1, FXYD6, RABEP2, PHB1, CDH11, AAMDC, RRAGA, A2M, EGLN1, ECSCR, SLC35B2, HSPA2, NDUFB1, LURAP1L, TGM2, PCBD1, MARCKSL1, PFKL, RPL34, LAD1, SNRK, DCTPP1, GFUS, FMOD, SNRPD2, FGF7, HNRNPF, MEGF10, CCL3L1, FERMT3, CACYBP, LCP1, GLO1, NSA2, GEM, HIKESHI, TNFSF10, ANXA7, IER3IP1, CDC42BPB, SDC1, NDUFB2, ANXA11, PLPP1, SF3B6, ATP1B1, EHD4, RPS3, NDUFV1, CD151, KRT15, ID1, PFDN5, SOX11, SYPL1, CLIC4, DOCK9, LPP, MYLK, GNL3, NPM1, COPS9, TM4SF18, CLEC11A, S100A10, RASIP1, EGFL6, FUNDC2, PDE2A, QPCT, ARF4, XRN2, HPGDS, HNRNPAB, VPS51, MACROH2A2, SLC25A4, ADH5, ZEB1, OAT, CCN1, ZNF83, NDUFS6, ARL6IP5, CREM, RPS16, ZYX, SMARCA4, ARHGAP29, PHF14, ATF3, SLC2A1, BAX, S100A16, PDCD2, ERC1, PRSS23, DUSP6, RGS16, IFT22, GNB1, CUEDC2, ALOX5AP, PTK2, STARD3NL, GGH, SGCE, SH3YL1, SRSF10, ADAMTS4, ECE1, SDCBP, STXBP6, RAMAC, IL3RA, NDUFA3, RPL35A, SCP2, UBL7, PHB2, SNAI2, H2AJ, CD59, RALY, RBIS, TPR, DMKN, ZNF704, APCDD1, CALD1, ARL6IP1, KDM5B, ABRACL, GPRC5A, TSPAN4, GNAI2, CCDC85B, SPP1, ZFAND5, DCTD, DCLK1, GPC3, GNB2, POLR2L, TUBB4B, PSMA3, LXN, ANAPC16, STING1, HDDC2, KRT7, SPPL2B, RORA, ANAPC11, LMO7, NECAP2, RPL36, LGMN, ARHGEF15, LITAF, ACAT1, MLF1, ADI1, LRP1, GNAI1, GRHPR, SLX9, TFAP2B, SOD1, SPI1, TGFB1I1, ZNF428, MUC15, SAT1, TFAP2A, PLCG1, COX7A1, MORF4L1, KANK3, NDUFC2, CADM4, PRDX2, GUK1, CANX, SORBS2, PPP4C, TGFB1, NDUFB7, RUNX1T1, DYNLT1, SNX3, NPDC1, GNG11, SCFD1, CBX3, EVI2A, LASP1, PHLDA1, NES, TTYH3, PTMS, UQCRQ, ATP5MC2, HOXD8, CLIC3, RPL18A, TIMM8B, CYB5R3, FMNL3, GLT8D2, ADGRL4, MGMT, DCTN3, RPL36AL, IQGAP2, FABP4, CFAP20, CHURC1, RCAN1, PAG1, ELOB, AHCYL1, NSMCE1, LRRC8A, VAMP3, YES1, RAB10, MYH9, PEA15, GABRP, WNT6, EGFL7, NFATC4, SOX10, ITGAV, ATP6V0E1, GAS1, COL6A3, ADD1, YWHAE, SCCPDH, KDR, PTN, NT5C3B, TCF12, HECW2, RETN, GJA1, YWHAZ, EMC3, RNH1, PCLAF, TRAPPC6A, TMEM132C, RPL36A, FABP5, CAP1, CD47, EEF2, GINM1, DNAJB6, WASF2, MAPK3, MAPRE1, SMAGP, MAP1LC3B, WIPF1, UPF3A, VAMP5, LGALS3BP, TNF, COMT, TXN, ECI2, ROBO4, NOTCH3, MOB2, UBTD1, IGSF10, PPP1R12A, MRPS2, SMYD2, EMX2, RBMS3, MIMS2, PARK7, TWSG1, S100A6, BCAM, ERP29, YWHAQ, PMP22, RACK1, FKBP1A, EMC10, B2M, EHD2, LRMDA, ZCCHC17, RPL18, HYAL2, RO60, KLC3, JUP, FUBP1, OGN, SNCA, PPDPF, NT5C, JCAD, HMGN1, SPTSSA, SSB, SSPN, ZNF22, PA2G4, LMAN1, MYO1F, TSEN34, GPX7, EBF1, CYCS, ESAM, MAP1LC3A, SEC11A, DLGAP4, PRKD2, RPS14, PNPLA2, INSC, GSTP1, RABAC1, TIMP3, CCL4, TPM4, CYBA, KRT5, VPS28, PRSS8, YIPF3, BCLAF1, COL21A1, ERLEC1, SUMO2, NR5A2, CD46, FAP, LGI4, UGDH, PFN2, RSF1, ABCG1, PPFIBP1, MOB4, MTCH1, ARRB2, CCND1, PIK3CA, GPM6B, PCDH17, C20orf96, PLP2, DCXR, ABCD4, CTSB, LIMA1, MDFI, KRT8, MRPL43, JAK1, PHACTR3, SOCS3, GSTM5, ARMCX1, PSMD4, TJP1, KLF2, NUDC, PLEC, TIPE1, PPP1R14A, MOXD1, QDPR, KAT7, AKR1B1, GNB4, KLHDC2, CNIH4, UBE2E2, TSPO, RAP1GDS1, TSHZ2, ASPH, H2AZ2, SLC25A5, MPG, AP1S1, IPO11, ANXA2R, CAMTA1, PCDH9, MBNL2, MYO6, MRC2, LST1, HMOX1, MYL6B, ACADVL, RXRA, AP3S1, TAF7, DDR1, EPN2, CXCL2, ECH1, ABCC9, NRP2, TP53I13, HMGA1, GLRX2, NDUFAF3, DYNC1I2, CAPNS1, RFXANK, SERPINE2, PBX1, BZW2, CD74, FOLR2, FBN2, RAB6A, ISYNA1, MAP4K2, OLFML2A, GFM1, EGFLAM, STARD10, HIBADH, CMTM6, GPR183, NUDCD2, LSR, TMEM255B, REL, ENO1, HSD17B10, IL32, GIMAP7, PDIA4, CCBE1, UBE2D3, TPBG, EPB41L2, TMSB15A, PCDH12, SNAPIN, SVIP, TRIP6, CRIM1, GFOD2, LAMC3, NREP, CCDC50, CEBPD, COL5A3, CBX6, CDC37, WDR54, IER5, TRIOBP, YBX3, TFG, RAB25, BNIP2, CLTC, HNRNPH3, BUB3, NOTCH4, NAA38, TMEM181, PWWP2B, RUVBL1, PCOLCE, ZNF385D, BCL6B, MRPL51, RASAL2, FOSL2, PNKD, BANF1, COX4I1, RBMX, FLNB, GAS7, SLC44A2, TCIM, PCBP2, ARHGAP4, EIF4H, RHOB, PES1, CSNK2A1, LUC7L3, CCT5, ST13, KLHDC3, PLOD3, IRF2BP2, RAPGEF5, ANKRD50, RPL26, NEURL1B, GFRA1, CARD8, MRPL52, BET1, TSC22D2, SHISA4, NCAM2, FGFR1, COX7C, SLC39A10, FN1, CHD9, TLE1, HMGB1, HERPUD1, HNRNPA2B1, KRT10, MACROH2A1, FST, TOPORS, LPAR6, MEF2C, HEXA, INPP4B, RPS7, FAM107B, NEDD9, NACA, S100A9, SERPINH1, FBLN1, TACSTD2, ACTN1, RBM4, PSME1, TSPAN7, VASN, PPM1F, CCNY, ERG, SLC39A1, ANK3, TLE5, PMEPA1, CCN2, TGFBR2, EIF3L, PKIG, RPS5, SESN3, RPS13, TENT5A, PPA1, RTF1, VGLL4, STAT3, HMG20B, FDFT1, SEMA3E, PTP4A2, GASK1B, GYPC, EIF3F, C1orf115, UROD, GIMAP1, TRIB2, PTPN12, PSMA7, XBP1, OAF, ITGA5, TPRKB, HNRNPC, TSPAN13, EXOC6, HSPA1A, LHFPL6, TNFAIP3, MGST3, REEP3, RBBP7, NPC2, VDAC1, NDUFA13, OS9, DEK, PSMC1, OLFML3, SKAP2, RAB11B, IRF1, SEC23A, CRABP2, UBE2E1, ZNF467, PCBP4, EDEM2, CARHSP1, TNFAIP1, ORMDL2, CCNB1IP1, COL3A1, S100A11, NDUFS7, PLXND1, S100A14, SHE, SEC61A1, MGST1, TUBA1C, LAMP1, NDFIP1, HYCC1, CLDN4, RARRES2, YIF1A, DDAH2, CEBPB, SYNE2, SERPINB2, NCF4, EPAS1, IKBIP, ARPC5L, FYB1, FAM43A, UQCC5, TSC22D1, LAPTM5, ATP6V1F, THY1, AP2S1, RILPL2, MAGI1, RASSF7, MRPS6, MPEG1, CTHRC1, CD63, POLR2C, UPK1A, APRT, KLF5, SSR4, HEYL, MMRN1, MAGED1, LOX, BCAT2, ROCK1, TXNDC15, PRKAR1A, CLEC14A, EZR, CBX1, STAP2, MAF, KCTD1, SNX5, RASGRP3, TMEM9, EIF2AK4, MYL6, CMTM5, BOD1, CKS2, RNASEH2C, UBXN4, CXCL8, EIF3H, SNRPN, YPEL3, RPL17, PALLD, SLC25A25, CD164, GLT8D1, ATP5MK, IGF2BP2, DAAM1, MS4A6A, NUDT1, CD53, TSTD1, KIF5B, FH, SH3PXD2A, SVBP, RPS6KA3, NFIA, NUDT4, TIMM9, DDR2, EIF4B, C12orf57, H4C3, DBN1, ELF1, MAN1A2, ATP5MC3, STXBP2, ADISSP, CST3, ACTR2, RTN3, RPL4, CSTB, NME4, LMNA, DAZAP2, AFAP1L1, TTLL7, PAM, LUM, GSDMD, DSG2, RFTN1, FCGR2A, RARA, NDN, COMMD4, TMEM263, LYPLA1, STK4, HSPA5, AIF1, RAMP2, ACTN4, RGS2, COX4I2, FBN1, CD163, CRYAB, ECM1, HDLBP, EPHX1, ESD, ALDH7A1, SYNE1, FAM174A, MAN1A1, SLC38A2, BAD, RAC2, LSM7, MMRN2, ITPRID2, FAM3C, LCP2, SMAP2, TMEM50A, ARHGDIA, SBSPON, EAPP, BRD2, SPRR3, RPL23, TCEAL7, DDOST, HIGD1B, BEND5, PRKCSH, AHCY, LDHA, VDAC2, RPL9, TAX1BP3, SCAND1, PRMT1, RAP1A, EDNRA, CD200, DEGS1, IGFBP2, TMBIM1, PHACTR1, TMBIM6, TBX15, RNASE6, CBR1, TSPAN3, AHR, LAMC1, TCEAL9, TLN1, S100A4, MAST4, ARL3, CNTN4, MLXIP, TNFRSF10D, RPS11, AMOTL2, FNIP2, FKBP10, GID8, MIDN, FILIP1, HMGN2, DSTN, PXN, TMA7, IQGAP1, CYP2W1, NR3C1, YBX1, CREG1, DDX39A, ARHGAP18, TSPAN18, BCL2A1, CD36, ATP5F1C, MPP1, ENY2, YIPF5, CALCRL, EID1, SRGN, CD320, MRC1, RTL8A, PSMD1, CTSK, BLOC1S1, SHKBP1, APOLD1, ARL6IP4, VCL, BEX4, LY96, MLLT11, COA3, TOX4, FTL, CCDC3, OSTC, PSMC3, DUSP1, RPL27, STARD13, HEBP1, SEMA5A, FOXP1, ADAMTS12, PROM1, SLITRK2, SHMT2, COL6A1, RSL1D1, AP1B1, PLEKHA5, CERCAM, PTEN, RCN2, TPP1, RGS12, FKBP4, CTNNA1, UQCRC1, SYAP1, LRRFIP1, SNX7, COL12A1, INHBA, DCN, RDX, MGAT1, ATP5MJ, FHL3, CYTH2, PEG10, ETFB, IRF2, ACTG1, SAMHD1, F2R, LEPROTL1, RPL24, SULT1C4, STRAP, MAP4K4, NDUFS4, NAP1L1, PRCP, NR2F1, DHRS7, FLRT3, CXCL12, MXRA5, GLG1, VAMP8, CEP68, MCAM, TSPAN9, LAMTOR4, RPLP0, ATP5F1A, POLR2F, UQCR10, PRXL2A, CHMP5, RALA, OAZ2, CBX5, DPP7, ATP5PD, ENTPD1, IL11RA, BCHE, MS4A7, PSMB3, RNF181, ATG101, MSI2, TMEM45A, AIF1L, ERBB2, IGBP1, TECR, UBE3A, COPZ1, ETF1, FBLN5, SEC13, GATM, ARPC2, PDLIM5, DSC3, PYCR1, FNBP1, RPS18, IGFBP4, ANXA6, UQCRB, DUSP2, TNIP1, ARPC3, C1orf21, PDXDC1, GLIPR2, UBE2B, RPL30, ARID5B, RAN, UFD1, RPL11, COPS6, FIGN, ASS1, FRZB, ELK4, BCL7C, HSPH1, CAPN2, PKM, MFAP4, KLF4, ATP5F1E, GIMAP6, PRKCH, TWIST1, PARVA, ATP5F1B, CYBB, OCIAD2, RERG, BZW1, MRPL21, HAT1, SPARCL1, CDC42EP4, CASP4, HDAC7, PSMB6, CDV3, FCER1G, TMEM165, GFRA3, PGLS, SERPINB6, SRPRB, RGS3, FXYD3, BLNK, ECHS1, CLDN11, PYCARD, TAGLN2, LGALS1, CD55, PELO, ZC3HAV1, MMP11, PXDN, GNG5, ARHGAP24, EDNRB, TM2D1, SLC35B1, TMEM88, SOSTDC1, STK17B, LIMCH1, SPINT2, ITM2C, TUBB, PPP1R3B, GIMAP8, CCT2, RPS4X, FGFR3, UGP2, CENPX, GPC6, MTSS1, AXL, VAPA, RHOV, FLI1, WAS, PRKRA, GSTK1, MGST2, FBXO7, DHX29, B4GALT3, NOVA1, SMDT1, PLAT, IL33, PLK2, CTSH, RPL10A, NT5DC2, PLEKHB2, VWF, ATXN10, VSIG4, MEIS2, SULT1E1, PHACTR2, CCT4, ATP5ME, LRPAP1, JMJD1C, CIAPIN1, RNPS1, RPL31, CCDC34, TEK, SCOC, LDHB, RPS28, CCL3, MMP15, CHMP4A, EFEMP2, BTG3, HNRNPA0, RCN3, ERGIC2, SEC24D, MAP1A, ADAP2, PET100, GNL1, RNASET2, SRSF8, CRIP2, CALM3, PKP3, LRRC8C, TKT, VGLL1, COXFA4, HNRNPU, HINT1, GABARAPL2, BCL11A, GPR65, RAB32, ARF5, CKLF, LAP3, ISG15, ATP6V1G1, SGK1, SELENOP, LUZP1, MYADM, CCSER2, FERMT2, FARP1, ZEB2, DCTN6, CIRBP, ST3GAL6, CD48, APP, PRR13, DDX5, SYNGR2, CHD7, SCARB2, BST2, GOLGB1, KDM6B, PPP1CB, HOXB2, CHMP4B, RPL37A, MLF2, STAB1, PAFAH1B3, FKBP14, NDUFA12, OLA1, FSTL1, TUBB2B, SMAD5, HOXB7, ITIH5, FLOT2, ICAM1, ANP32B, GPR17, ENSA, PAFAH1B2, GAS6, AFAP1L2, ATP5PO, SPCS3, NPM3, TNS2, EMC4, CCDC80, APEX1, DLC1, ADGRG6, ACVRL1, SRSF1, UBE2E3, IRS2, NKTR, ESF1, CHD4, ADGRL2, SRSF7, ARMCX3, CLASP1, FILIP1L, SOX6, DSEL, NICOL1, ARHGAP5, POLR2J, PPP1CA, TXNL1, ODC1, SUB1, EFNA1, VIM, BRI3, PPP1R37, ATOX1, GAPDH, LMBR1, FEZ1, CLK1, AURKAIP1, GLUL, RAB7A, RPL13A, MYH10, PTPRE, COX5B, RB1, ADGRF5, BEX3, ERI3, CORO1A
Column: ADVS-11-2306703-s003.xlsx-human-celltype-Unnamed_6

Paper: PMC11132071 (part 1 of 2)
